Paper: PMC12238489
Gene lists read by software from the paper's tables and supplementary files (Rummagene). Names were converted to human gene symbols, whatever the organism studied; row order is not kept.

Column: 41598_2025_10676_MOESM1_ESM.xlsx-Supplementary_Table_1-Supplementary_Table_1_The_original_calculation_file_of_differentially_expressed_genes_of_GSE101702
Genes (1787): A4GALT, AAMP, AARS2, AASDHPPT, ABCA1, ABCA13, ABCA5, ABCB6, ABCC3, ABHD14A, ABHD14B, ABI2, ABLIM1, ABLIM3, ABTB3, ACADSB, ACCS, ACKR3, ACOT13, ACOT9, ACRBP, ACSL1, ACSL5, ACTA2, ACTR1B, ACVRL1, ACYP1, ADAMTS10, ADCY3, ADCY4, ADD3, ADGRE3, ADGRG1, ADGRG3, ADH5, ADM, ADNP, ADRB2, AEBP2, AGAP9, AGFG1, AGL, AGPAT1, AGPAT2, AGPAT5, AGRN, AGTRAP, AHNAK, AHSP, AIM2, AKAP11, AKAP19, AKAP7, AKIRIN2, AKR1B1, AKT1, AKT3, ALKBH7, ALOX12, ALOX15B, ALOX5AP, ALPL, AMIGO1, AMMECR1L, AMPD2, ANAPC16, ANG, ANKAR, ANKRD22, ANKRD34B, ANKRD9, ANKS3, ANKS6, ANO10, ANXA2R, ANXA3, ANXA8L1, AP3M2, AP5B1, APBA2, APBB1, APOBEC3A, APOBEC3B, APOBR, APOL6, APRT, AQP10, AQP9, ARF6, ARG1, ARHGAP12, ARHGEF10L, ARIH2, ARL11, ARL14EP, ARL17A, ARL4A, ARL4C, ARL8A, ARRDC2, ASB16, ASB2, ASGR2, ASPH, ASPRV1, ATF1, ATF7IP2, ATL3, ATOSA, ATOX1, ATP1B2, ATP6V0E2, ATP8A1, ATP8B4, ATP9A, ATXN7L3B, AURKA, AZI2, AZU1, B3GAT1, B3GNT5, B3GNT8, B4GALT5, BACH2, BAG1, BAHD1, BAK1, BAMBI, BANK1, BASP1, BATF, BATF2, BBS2, BCL11B, BCL2, BCL2A1, BCL3, BCL6, BCL9L, BDH1, BEX1, BEX2, BEX3, BFSP1, BICDL2, BIK, BIN1, BIRC3, BIRC5, BLK, BMX, BPGM, BPI, BRD1, BRI3, BRICD5, BST1, BST2, BTAF1, BTLA, BUB1, BUB1B, C10orf105, C12orf57, C19orf38, C1GALT1, C1QA, C1QB, C2, C20orf141, C3AR1, C3orf18, C5AR1, CA1, CA11, CA2, CA4, CABIN1, CACNA1A, CACNA1E, CACNA2D2, CACNG6, CALML3, CAMK1D, CAMK4, CAMP, CAPG, CAPN5, CARD16, CARD6, CARNS1, CASP1, CASP4, CASP5, CAVIN2, CAVIN3, CBS, CCDC102A, CCDC14, CCDC71L, CCDC92, CCL2, CCL4L2, CCL5, CCNA1, CCNA2, CCNB1, CCNB2, CCND2, CCNE1, CCR1, CCR3, CCR5, CCR7, CCRL2, CCT4, CD14, CD151, CD163, CD177, CD19, CD22, CD24, CD244, CD247, CD274, CD28, CD38, CD3D, CD3E, CD3G, CD40LG, CD5, CD52, CD55, CD58, CD6, CD63, CD7, CD70, CD74, CD79A, CD79B, CD81, CD83, CD8A, CD8B, CD96, CDA, CDC20, CDC25B, CDC45, CDCA2, CDCA3, CDCA5, CDCA8, CDK14, CDK4, CDK5RAP2, CDKN1C, CDKN2C, CDKN2D, CDT1, CEACAM1, CEACAM3, CEACAM4, CEACAM6, CEACAM8, CEBPB, CEBPE, CENATAC, CENPM, CENPU, CENPW, CEP19, CERK, CES1, CFAP77, CFAP97, CGAS, CHAT, CHD3, CHEK1, CHI3L1, CHIC2, CHIT1, CHML, CHMP5, CHPT1, CHST8, CIMAP1B, CIPC, CISD2, CITED4, CKAP4, CKLF, CKS2, CLC, CLEC10A, CLEC11A, CLEC12A, CLEC1B, CLEC2D, CLEC4D, CLEC4E, CLIC3, CLIC4, CLMB, CLNS1A, CLPB, CLSTN1, CLU, CMPK2, CMTM5, CMTR2, CNIH4, CNNM3, CNR2, COG2, COL9A3, COLQ, COQ10A, COX17, COX7B, CPA3, CPVL, CR1, CR1L, CREB5, CREBL2, CREG1, CRIP2, CRISPLD2, CRTAM, CRY2, CRYM, CSF1R, CSGALNACT2, CSRNP1, CST7, CSTA, CTNNAL1, CTSA, CTSD, CTSF, CTSG, CTSO, CTSW, CX3CR1, CXCR5, CXCR6, CXXC5, CYB561A3, CYFIP2, CYLD, CYP1B1, CYP27A1, CYP2U1, CYSTM1, CYTH3, DAAM2, DACH1, DBN1, DBP, DCAF16, DCAF17, DCAF7, DCANP1, DCTD, DDAH2, DDIT3, DDX18, DDX21, DDX27, DDX28, DDX47, DDX5, DDX60, DDX60L, DEFA3, DEFA4, DENND11, DENND2D, DENND3, DENND6A, DEPP1, DESI1, DHCR24, DHFR, DHRS13, DHRS3, DHRS9, DHX15, DHX35, DHX58, DIMT1, DKC1, DLG3, DLGAP5, DNAJA3, DNAJC13, DNAJC2, DNAJC5, DNLZ, DOCK10, DOCK4, DOK3, DPEP2, DPP4, DPP7, DRAM1, DRC1, DROSHA, DSTN, DTL, DTX3L, DUSP1, DUSP12, DUSP18, DUSP3, DUSP6, DYNLT1, DYRK2, DYSF, E2F1, EAF2, ECHDC2, ECHDC3, ECI2, ECRG4, EEF1A1, EEF1B2, EEF1G, EEF2, EEF2K, EEIG1, EFCAB14, EFNB1, EGFL7, EIF1B, EIF2AK2, EIF3E, EIF3F, EIF3H, EIF3L, EIF4A2, EIF4B, EIF4E3, EIF4G3, ELANE, ELAPOR1, EMILIN2, ENHO, ENO2, ENOPH1, ENOSF1, EOMES, EP400, EPAS1, EPB42, EPHA4, EPHX2, EPSTI1, ESAM, ESPL1, ESYT1, ESYT2, ETS1, ETV6, ETV7, EVI2A, EVI2B, EVL, EXOC3L1, EXOSC4, EXOSC8, F12, F2RL3, FABP5, FAH, FAM117B, FAM131C, FAM162A, FAM169A, FAM174A, FAM177B, FAM209A, FAM20A, FAM43A, FAM78A, FANCF, FAR2, FASLG, FBL, FBLN5, FBXL16, FBXO21, FBXO6, FCAR, FCER1A, FCER1G, FCER2, FCGBP, FCGR1A, FCMR, FCRL3, FCRL6, FCRLA, FEZ1, FFAR2, FFAR3, FGD4, FGF13, FGFBP2, FGL2, FHIP2A, FHIT, FHL2, FKBP5, FLOT1, FLT3LG, FN3KRP, FNBP4, FNDC3B, FNIP1, FNTA, FOLR3, FOSL2, FOXI2, FOXJ3, FOXM1, FOXO1, FPR1, FPR2, FRMD3, FSTL3, FTSJ1, FUS, FUT7, FYN, G0S2, G3BP2, GABPA, GADD45A, GADD45B, GADD45G, GALK1, GALM, GALNT10, GALNT14, GAPDH, GARRE1, GAS2L1, GATA3, GBA1, GBP1, GBP2, GBP3, GBP5, GCA, GCH1, GCN1, GDF15, GFI1B, GGA2, GGH, GGTLC1, GGTLC2, GIMAP1, GIMAP5, GIMAP6, GIMAP7, GINS1, GINS2, GIPC1, GK, GK3, GLCCI1, GLIPR1, GLOD4, GLRX, GLT1D1, GMNN, GNG11, GNG2, GNG5, GNLY, GNPDA2, GOLGA6C, GOLGA8A, GOPC, GP1BB, GP6, GP9, GPA33, GPD1L, GPD2, GPER1, GPR141, GPR160, GPR162, GPR171, GPR174, GPR18, GPR183, GPR20, GPR68, GPR84, GPRASP1, GRAMD1C, GRB10, GRIN3A, GRK3, GRN, GRPEL2, GTPBP1, GTPBP8, GTSE1, GYG1, GYPB, GYPE, GZMA, GZMH, GZMK, GZMM, H1-0, H1-2, H1-4, H1-5, H2AC11, H2AC12, H2AC13, H2AC14, H2AC15, H2AC16, H2AC17, H2AC19, H2AC21, H2AC4, H2AC6, H2AC7, H2AC8, H2BC11, H2BC12, H2BC13, H2BC14, H2BC15, H2BC17, H2BC18, H2BC21, H2BC3, H2BC5, H2BC9, H3C10, H3C11, H3C12, H3C13, H3C15, H3C2, H3C4, H3C7, H3C8, H4C11, H4C12, H4C13, H4C15, H4C4, H4C6, H4C8, H4C9, HABP4, HAPLN2, HAPLN3, HAUS4, HBG1, HBM, HBQ1, HDC, HEBP2, HEG1, HERC1, HERC5, HERC6, HES4, HESX1, HGH1, HIVEP2, HJURP, HK3, HLA-DMA, HLA-DMB, HLA-DOA, HLA-DOB, HLA-DPA1, HLA-DPB1, HLA-DQA1, HLA-DQA2, HLA-DQB1, HLA-DQB2, HLA-DRA, HLA-DRB1, HLA-DRB3, HLA-DRB4, HLA-DRB5, HLCS, HLTF, HMGB2, HMMR, HNRNPA0, HNRNPA1, HNRNPA1L2, HOXB2, HP, HPR, HPSE, HRH2, HS3ST1, HSD17B8, HSD3B7, HSF2, HSPA1B, HSPA8, HTATSF1, HTT, HVCN1, ICOS, ID3, IFFO2, IFI16, IFI27, IFI27L1, IFI27L2, IFI30, IFI35, IFI44, IFI44L, IFI6, IFIH1, IFIT1, IFIT1B, IFIT2, IFIT3, IFIT5, IFITM1, IFITM2, IFITM3, IGF2BP3, IGFBP2, IGIP, IGLL1, IGLL5, IGSF9B, IKZF2, IKZF3, IL10RA, IL11RA, IL18R1, IL18RAP, IL1R2, IL1RN, IL21R, IL23A, IL27, IL2RB, IL32, IL40, IL5RA, IL7R, ILF3, IMP3, IMPDH2, INHBA, INHBB, INPP5E, INSL3, IRAK3, IRF7, IRF8, IRF9, ISG15, ISG20, ISY1, ITFG2, ITGA2B, ITGA7, ITGAM, ITGB3, ITGB5, ITGB7, ITK, ITM2A, ITPKC, ITPR1, ITPR3, JAK2, JAKMIP1, JCHAIN, JDP2, JMJD7-PLA2G4B, JPT1, JUP, KAT2A, KCNA3, KCNG1, KCNJ15, KCNJ2, KCNQ3, KHDRBS1, KIAA0040, KIAA0319L, KIAA1958, KIF11, KIF1B, KIF2C, KIF5C, KIFC1, KIR2DS2, KLF12, KLF2, KLHDC2, KLHDC7B, KLHDC8A, KLHDC8B, KLHL25, KLHL3, KLRB1, KLRC1, KLRC3, KLRC4, KLRD1, KLRF1, KLRG1, KLRK1, KRABD3, KREMEN1, KRI1, KRT10, KRTAP10-6, KTN1, LALBA, LAMP3, LANCL1, LAP3, LAT, LBH, LCK, LCMT2, LCN2, LDHA, LDHB, LDLRAP1, LDOC1, LEF1, LETMD1, LGALS1, LGALS2, LGALS3BP, LGALSL, LGI3, LHFPL2, LILRA3, LILRA4, LILRA5, LILRA6, LILRB3, LILRB4, LIMA1, LIMK2, LIMS1, LIN7A, LIPN, LIPT1, LLGL2, LMBRD1, LMNB1, LPAR5, LPAR6, LPXN, LRFN1, LRG1, LRIG1, LRRC47, LRRC56, LRRN3, LSG1, LTB, LTB4R, LTF, LY6E, LY6G6F, LY9, LY96, LYPD2, LYRM1, LYRM9, MACIR, MAFG, MAGEH1, MAL, MAN1C1, MANSC1, MAOA, MAP1LC3B, MAP2K6, MAP3K14, MAP4K1, MAPK14, MARCKS, MARCKSL1, MARCO, MATK, MATR3, MBLAC2, MCCC1, MCEMP1, MCM2, MCM4, MCTP1, MCTP2, MCUB, MDC1, MDK, MEF2A, MEGF6, MEGF8, METAP1, MEX3C, MFNG, MGAM, MGLL, MGST1, MIB1, MILR1, MINDY1, MKI67, MKNK1, MMP8, MMP9, MMRN1, MOAP1, MOB1A, MOSMO, MPHOSPH10, MPIG6B, MPO, MRC2, MRFAP1L1, MRNIP, MROH6, MRPS25, MRPS6, MS4A1, MS4A3, MS4A4A, MS4A7, MSH2, MSI1, MSRB1, MSRB2, MT-ATP6, MT-CO1, MT-CO2, MT-CYB, MT-ND2, MT-ND3, MT-ND5, MT1A, MT1B, MT1E, MT1F, MT1HL1, MT1M, MT1X, MT2A, MTA1, MTERF4, MTF1, MTHFD2, MTMR3, MTX1, MUTYH, MX1, MX2, MXD1, MXD3, MXD4, MYBL1, MYBL2, MYBPC3, MYBPH, MYCL, MYL6B, MYL9, MYO9A, MYOM2, MZB1, NAAA, NAB2, NACA, NACA2, NADK, NAIP, NAMPT, NAP1L1, NAPA, NAPEPLD, NBPF15, NCBP2, NCF4, NCOA7, NCR3, NDC80, NDRG2, NDUFA6, NDUFB3, NECTIN2, NEFL, NELL2, NEMP1, NEURL1, NEXN, NFE2, NFIL3, NIBAN3, NIPA1, NKG7, NKTR, NLRC3, NLRC4, NLRP1, NME3, NMI, NMT2, NMUR1, NNMT, NOG, NOL11, NOL3, NOLC1, NOP53, NOP58, NOXA1, NPIPB15, NPIPB9, NPM1, NR3C2, NRGN, NSA2, NSG1, NSMF, NSUN7, NT5C2, NT5C3A, NT5DC2, NT5M, NTNG2, NTSR1, NUBPL, NUCLEOLIN, NUP107, NUP160, NUP210, NUSAP1, NVL, NXF1, NXF3, NYX, OAS1, OAS2, OAS3, OASL, OCIAD2, OFD1, OGT, OIP5, OLAH, OLFM4, OLIG1, OPLAH, OR52K2, ORM2, OSBPL10, OSBPL7, OSGEPL1, OSM, OSTF1, OTOF, OXA1L, OXCT1, OXNAD1, P2RX1, P2RY10, P2RY12, P2RY8, P3H4, PACSIN1, PADI2, PADI4, PAFAH2, PARP10, PARP12, PARP14, PARP9, PASK, PAXX, PBX4, PBXIP1, PCED1B, PCLAF, PCMT1, PCMTD2, PCNT, PCNX2, PCOLCE2, PCSK7, PCYOX1, PCYOX1L, PDCD4, PDE2A, PDE3B, PDE4B, PDLIM7, PDP1, PDZK1IP1, PEBP1, PECR, PF4, PFKFB2, PFKFB3, PGAP3, PGD, PGLYRP1, PHB2, PHC2, PHC3, PHF11, PHGDH, PHRF1, PHTF1, PI16, PI3, PID1, PIGX, PIK3AP1, PIK3C2A, PIK3IP1, PIK3R1, PIK3R2, PIWIL4, PJA1, PKIA, PKMYT1, PLA2G7, PLAAT2, PLAC8, PLAUR, PLBD1, PLD4, PLEKHA1, PLEKHB1, PLEKHF1, PLEKHG3, PLEKHG4, PLIN3, PLIN4, PLPP1, PLSCR1, PLXDC2, PLXNA1, PLXNC1, PLXND1, PML, PMP22, POC1A, POGLUT1, POLG2, POLR1E, POLR2B, POLRMT, PORCN, POT1, PPBP, PPP1R3B, PPP1R3D, PPP2R2B, PPP3CC, PRAG1, PRC1, PRF1, PRG3, PRKAR2B, PRKCA, PRKCH, PRKRA, PRKX, PRMT6, PRNP, PROK2, PRPF19, PRPF8, PRR13, PRR5L, PRRG4, PRRT4, PRTN3, PRXL2B, PSTPIP2, PTCRA, PTGDR, PTGDR2, PTGER4, PTGR3, PTGS1, PTPN4, PTPRCAP, PTTG1, PTTG2, PTX3, PURA, PVRIG, PYCR1, PYHIN1, QPCT, QSOX1, QSOX2, RAB11FIP4, RAB13, RAB15, RAB20, RAB22A, RAB24, RAB31, RAB32, RAB5IF, RABEP2, RACK1, RAD51, RAD54L, RALB, RASA3, RASA4, RASGEF1A, RASGRP1, RBBP7, RBM17, RBM3, RBM4B, RCAN3, REC8, REEP5, REM2, REPIN1, REPS1, RETN, REXO4, RFLNB, RFTN1, RFX7, RGL4, RGS16, RHBDF2, RHCE, RHOBTB1, RHOH, RIGI, RIMBP3, RMI2, RMP64, RNASE1, RNASE2, RNF125, RNF144B, RNF19B, RNF208, RNF213, RNF4, RNF44, RNPS1, ROM1, ROPN1L, RORA, RORC, RPA2, RPGRIP1, RPL10A, RPL10L, RPL12, RPL13, RPL13A, RPL14, RPL15, RPL17, RPL18, RPL18A, RPL19, RPL22, RPL23, RPL23A, RPL27, RPL29, RPL3, RPL30, RPL31, RPL36, RPL37, RPL37A, RPL38, RPL39, RPL4, RPL5, RPL6, RPL7, RPL7A, RPL8, RPL9, RPLP0, RPLP1, RPLP2, RPS10, RPS11, RPS13, RPS14, RPS15A, RPS16, RPS18, RPS19, RPS2, RPS21, RPS23, RPS25, RPS27, RPS27A, RPS28, RPS29, RPS3, RPS3A, RPS4X, RPS5, RPS6KA5, RPS7, RPS8, RPSA2, RPUSD2, RRAGD, RRAS2, RRBP1, RRP1B, RSAD1, RSAD2, RSL1D1, RSPH9, RTL6, RTN1, RTN2, RTN4R, RTP4, RUBCNL, RUNX3, RYK, S100A11, S100A12, S100A5, S100A6, S100A8, S100A9, S100P, S1PR1, S1PR5, SACS, SALL2, SAMD10, SAMD14, SAMD3, SAMD9, SAMD9L, SAMSN1, SAP30, SAPCD2, SARAF, SAT1, SATB1, SBK1, SCAF8, SCAP, SCARF1, SCO2, SDC1, SDR39U1, SEC31B, SECTM1, SELENOM, SELL, SELP, SEMA3B, SEMA4A, SEMA4C, SERPINB1, SERPING1, SERTAD2, SESN1, SETD1A, SFI1, SFT2D3, SGK1, SGPL1, SH2B2, SH2D1A, SH2D1B, SH2D3A, SH3GLB1, SH3YL1, SHCBP1, SHISA5, SHISAL2A, SIAH2, SIDT1, SIGLEC1, SIGLEC10, SIGLEC14, SIGLEC16, SIGLEC5, SIGLEC8, SIN3A, SIN3B, SIPA1L2, SIT1, SKAP1, SLA, SLC16A3, SLC16A6, SLC1A3, SLC22A15, SLC22A16, SLC22A4, SLC25A29, SLC25A32, SLC25A36, SLC25A42, SLC25A6, SLC26A8, SLC2A14, SLC2A3, SLC2A4RG, SLC36A1, SLC38A1, SLC41A1, SLC45A3, SLC49A3, SLC4A7, SLC51A, SLC5A3, SLC66A2, SLC66A3, SLC7A5, SLCO4A1, SLFN13, SLPI, SMAD3, SMARCD3, SMIM1, SMIM3, SMN1, SMOX, SMPD3, SMPD4, SMYD2, SMYD4, SNCA, SNRNP200, SNRPN, SNURF, SNX1, SNX20, SOCS1, SOCS3, SORT1, SP110, SP140, SP4, SPAG5, SPATS2L, SPC25, SPCS3, SPI1, SPIB, SPNS3, SPOCD1, SPOCK2, SPON2, SPRR2F, SPTLC2, SQOR, SRA1, SRGAP2, SRGAP2B, SRGN, SRPK1, SRSF8, SSBP4, SSC4D, ST6GAL1, ST6GALNAC6, STAB1, STAC3, STAT1, STAT2, STAT4, STIMATE, STK10, STK25, STK26, STK39, STMN3, STOM, STOML1, STPG3, STRADB, STRBP, STYX, SUCO, SULF2, SULT1B1, SUN2, SYNE2, SYNJ2BP, SYPL1, SYT17, SYTL2, TACSTD2, TAF15, TAF1C, TAF4, TAGAP, TAMALIN, TAMM41, TANK, TAP1, TARP, TASL, TBC1D2, TBC1D4, TBC1D8, TBX21, TC2N, TCEA3, TCF3, TCF7, TCL1A, TCN1, TCN2, TCTN1, TDRD7, TDRD9, TEDC2, TENT4A, TENT5A, TESPA1, TFDP1, TFF3, TGFB1I1, TGFBI, TGFBR3, THAP12, THEM4, THEMIS, TIAM1, TIGD3, TIGIT, TIMM10, TIMM10B, TIMM9, TIMP1, TIMP2, TK1, TKTL1, TLE2, TLE5, TLR2, TLR4, TLR5, TMA16, TMC4, TMC6, TMCC1, TMED10, TMEM109, TMEM116, TMEM119, TMEM140, TMEM158, TMEM161A, TMEM161B, TMEM167A, TMEM181, TMEM203, TMEM204, TMEM223, TMEM243, TMEM248, TMEM263, TMEM38A, TMEM40, TMEM42, TMEM45A, TMEM50B, TMEM54, TMEM60, TMEM91, TMIGD2, TMIGD3, TMT1B, TMX3, TNFAIP3, TNFAIP6, TNFRSF10B, TNFRSF17, TNFRSF25, TNFSF10, TNFSF13B, TNNT1, TOM1, TOMM20, TOMM7, TOP1, TOP1MT, TOP2B, TOR1B, TP53I13, TP53I3, TPM1, TPM2, TPM4, TPPP, TPPP3, TPST1, TPST2, TPX2, TRABD2A, TRAF1, TRAF3IP3, TRAF5, TRAPPC5, TRAPPC6A, TRAT1, TREML1, TREX1, TRIB1, TRIM21, TRIM22, TRIM25, TRIM38, TRIM5, TRIM54, TRIM65, TROAP, TRPC6, TRPM2, TSHZ1, TSPAN32, TSPO2, TSPOAP1, TSPYL4, TTC19, TTC27, TTC3, TTC39C, TTC7B, TUBA8, TUBGCP6, TUFT1, TXK, TXN, TXNDC5, TYMS, TYSND1, UBAP1L, UBASH3A, UBE2C, UBE2D1, UBE2J1, UBE2L3, UBE2L6, UBE2Q2, UBE2S, UBE2T, UBQLNL, UBTD1, UCHL1, UCP2, UFL1, UGCG, UHRF1, UNC93B1, UPB1, UPP1, USB1, USP18, USP34, USP53, VAMP5, VEGFB, VIPR1, VMO1, VNN1, VPREB3, VPS13C, VPS36, VPS37C, VPS45, VPS51, VSIG1, VSIG4, VSTM1, WDFY3, WDR11, WDR54, WDR59, WDR77, WDR82, WDR86, WFDC3, WSB1, WWP1, XAF1, XCL1, XK, YOD1, ZAP70, ZBED3, ZBED5, ZBP1, ZBTB11, ZBTB14, ZBTB16, ZBTB4, ZBTB5, ZCCHC2, ZDHHC12, ZFP30, ZMIZ2, ZNF12, ZNF14, ZNF22, ZNF234, ZNF239, ZNF256, ZNF26, ZNF264, ZNF266, ZNF30, ZNF302, ZNF337, ZNF362, ZNF395, ZNF398, ZNF439, ZNF469, ZNF500, ZNF502, ZNF512, ZNF512B, ZNF529, ZNF540, ZNF550, ZNF558, ZNF573, ZNF595, ZNF664, ZNF684, ZNF721, ZNF75A, ZNF773, ZNF783, ZNF786, ZNF793, ZNF83, ZNF831, ZNF837, ZNF84, ZNF92, ZNHIT6, ZRANB2, ZSWIM6, ZSWIM7, ZWINT, ZXDB, ZZZ3

Column: 41598_2025_10676_MOESM1_ESM.xlsx-Supplementary_Table_2-Unnamed_1
Genes (558): ABCC4, ABRACL, ACADM, ACAT1, ACRBP, ACTB, ACTG1, ADA2, ADAM28, AIF1, AIMP2, AKAP19, ALCAM, ALDOA, ALG5, ALOX12, ALOX5, ALOX5AP, ANAPC11, ANP32E, ANXA1, ANXA2, ANXA4, APOBEC3G, AQP10, AQP3, AREG, ARF4, ARFGAP3, ARMCX3, ARPC5, ASAP1, ASF1B, ATAD2, ATP5F1A, ATP5F1B, ATP5F1C, ATP5MC3, ATP5MF, ATP5MG, ATP5MK, ATP5PB, ATP5PF, ATP5PO, ATP6V0B, AURKAIP1, AURKB, BARD1, BLNK, BST2, C1QBP, C5AR1, CALHM6, CALM2, CAPG, CASP3, CAVIN2, CCL3, CCL4L2, CCL5, CCNC, CCND2, CCNF, CCT3, CCT5, CD160, CD24, CD27, CD320, CD53, CD63, CD68, CD74, CD79A, CD79B, CD8A, CD9, CDC42BPA, CDCA8, CDK1, CDK2AP2, CDKN1A, CENPF, CENPW, CEP128, CFL1, CHCHD10, CHCHD2, CIAO2A, CISD1, CLEC10A, CLEC1B, CLIC1, CLNK, CLTA, CMC1, CNPY2, CNTLN, COL24A1, COPZ1, CORO1C, COX17, COX5A, COX6A1, COX7B, COX8A, COXFA4, CRELD2, CRIP1, CRLS1, CSTA, CSTB, CTBS, CTDSPL, CTSC, CTSL, CTTN, CUEDC1, CXCL8, CXXC5, CYBA, CYC1, CYCS, DAB2, DAD1, DBI, DECR1, DENND5B, DERL3, DNAJC1, DNAJC10, DNAJC15, DNASE1L3, DUSP2, DUSP6, DYNLL1, EAF2, ECH1, EDEM2, EEF1A1, EGFL7, EIF1AY, EIF4A3, ELOVL7, ENO1, ESAM, ETFA, ETS2, F13A1, FABP5, FAM13A, FCER1A, FCER1G, FCGR2B, FCGR3A, FGFBP2, FGR, FKBP11, FKBP1A, FKBP2, FOS, FRMD4B, FTH1, FTL, GALNT7, GAPT, GAS6, GATA3, GCA, GET1, GFI1B, GLA, GLRX, GNG5, GNG7, GNLY, GP6, GPR183, GPX1, GRN, GSN, GSTO1, GSTP1, GTF3C6, GUCY1A1, GZMA, GZMH, GZMK, H1-10, H1-3, H2AX, H2AZ1, H2BC11, H3-3A, H4C3, HDLBP, HES1, HLA-DMA, HLA-DMB, HLA-DOA, HLA-DOB, HLA-DPA1, HLA-DQA1, HLA-DQA2, HLA-DQB1, HLA-DRA, HLA-DRB1, HLA-DRB5, HMGA1, HMGN2, HNRNPA2B1, HNRNPAB, HOPX, HPF1, HSP90B1, HSPA5, HSPD1, HSPE1, HVCN1, ICAM4, ID1, IDH2, IER3, IER3IP1, IFITM3, IFNG, IFT25, IGF2BP2, IGF2BP3, IGLL5, IL4R, IRF8, ISG15, ISOC2, ITGA4, ITGAE, ITGAX, ITGB1, ITGB3, ITGB5, ITGB7, ITM2C, JCHAIN, JPT1, KCTD12, KDELR1, KDELR2, KIF18A, KIF20B, KLF10, KLF4, KLHDC8B, KLRB1, KLRF1, LAMP5, LAP3, LAPTM4B, LDHA, LDHB, LGALS1, LGALS3, LILRB4, LMAN1, LMAN2, LMNA, LRRC25, LSP1, LST1, LY86, LYL1, LYN, LYPD2, LYST, LYZ, MACROH2A1, MANF, MAP1A, MAP3K7CL, MAP3K8, MCM5, MCM6, MDH1, MEIS1, MESD, MFF, MGAT2, MGLL, MIF, MIS18BP1, MLEC, MME, MPIG6B, MRPL16, MRPL24, MRPL40, MRPL42, MRPL51, MRPL52, MRPS14, MRPS18C, MRPS34, MS4A1, MS4A6A, MS4A7, MSRB3, MT-ATP8, MT-CO1, MT-CO3, MT-CYB, MT-ND1, MT-ND2, MT-ND4L, MT1E, MT2A, MTCH2, MTDH, MTSS1, MTURN, MUC1, MX1, MYB, MYDGF, MYL6, MYL9, MYOM2, NANS, NCF1, NCF4, NCOA3, NDUFA12, NDUFA6, NDUFAF3, NDUFB4, NDUFB6, NDUFC2, NEGR1, NEU1, NEXN, NFKBIA, NKG7, NRBF2, NRGN, NT5C3A, OAZ1, ODC1, OST4, OSTC, P2RX5, P4HB, PARK7, PARP1, PCDH9, PCNA, PDCD5, PDIA3, PDIA4, PDIA6, PDLIM1, PDZK1IP1, PEBP1, PECAM1, PF4V1, PFN1, PGAM1, PGK1, PGM2L1, PHB1, PHEX, PHPT1, PIK3AP1, PKM, PLAAT3, PLD4, PLEK, PMAIP1, PNOC, POLD3, POLR3K, POMP, POU2F2, PPA1, PPIA, PPIB, PRDX1, PRDX5, PRELID1, PRF1, PSAP, PSMA3, PSMA4, PSMA5, PSMB2, PSMB3, PSMB8, PSMB9, PSMD10, PSMD7, PSMD8, PSME2, PTCRA, PTGDS, PTTG1, RAB31, RABAC1, RAC2, RAD17, RAN, RANBP1, RBX1, REEP5, REPS2, RGCC, RGS1, RGS18, RGS2, RMI1, RNASE6, RNF144B, ROMO1, RPA3, RPIA, RPL22L1, RPL36AL, RPS27L, RPS4Y1, RRBP1, RRM2, S100A10, S100A11, S100A4, S100A6, S100A8, S100A9, S100B, SAT1, SCPEP1, SCT, SEC11A, SEC11C, SEC14L1, SEC23B, SEC61A1, SEC61B, SERF2, SERP1, SERPINA1, SF3B6, SFT2D1, SGK1, SH2D1A, SH3BGRL2, SHTN1, SLAMF7, SLC11A1, SLC1A5, SLC25A5, SLC29A1, SLC31A2, SLC44A1, SLC7A7, SLIRP, SNCA, SND1, SNRPC, SNRPE, SNRPF, SNX3, SOD2, SOX4, SOX8, SPATS2, SPCS1, SPCS2, SPINK2, SPON2, SPTSSA, SRI, SRPRB, SS18L2, SSR2, SSR3, SSR4, SSX2IP, ST6GALNAC4, STMN1, STOML2, SULF2, SUMO1, SWAP70, TADA2A, TALDO1, TAP1, TATDN3, TCF4, TCL1A, TIGIT, TIMM17A, TIMMDC1, TIMP1, TK1, TKTL1, TLR10, TMED10, TMED2, TMEM106C, TMEM258, TMEM59, TMEM70, TMPO, TMSB4X, TMT1A, TNFAIP2, TNFAIP3, TNFRSF1B, TNFSF13B, TNFSF4, TOP1, TOR3A, TP53INP1, TPI1, TPM1, TREML1, TRIP11, TRMT112, TSC22D1, TTN, TUBA1B, TUBA1C, TUBA4A, TUBB, TUBB1, TXN, TXNDC15, TXNDC17, TYMS, TYROBP, UAP1, UBE2J1, UBE2L3, UFM1, UQCR10, UQCRH, UQCRQ, VCAN, VCP, VIM, VOPP1, VPREB3, VPS29, WDR83OS, XBP1, XCL2, XRCC5, YBX3, YIF1B, YWHAE, YWHAQ, ZNF706
